Paper: PMC13587422
Gene lists read by software from the paper's tables and supplementary files (Rummagene). Names were converted to human gene symbols, whatever the organism studied; row order is not kept.

Column: 13058_2026_2295_MOESM1_ESM.pdf-4-Unnamed_0
Genes (7): CXCL9, FLT1, FLT4, ICAM1, KDR, PECAM1, TEK

Column: 13058_2026_2295_MOESM1_ESM.pdf-5-Unnamed_0
Genes (5): FLT1, FLT4, KDR, PECAM1, TEK
